Gene lists read by software from the paper's tables and supplementary files (Rummagene). Names were converted to human gene symbols, whatever the organism studied; row order is not kept.

Genes (34): APC, ARID1A, ARID2, ATM, BRAF, CDKN2A, EP400, ERBB2, ERBB3, FGFR1, FGFR2, GNAS, IDH1, KDM6A, KEAP1, KMT2C, KMT2D, KRAS, LRP1B, MET, NF1, NOTCH4, NTRK1, PBRM1, PIK3CA, RNF213, SETD2, SMAD4, SMARCA4, STK11, TP53, TPR, TRIP11, TRRAP
Column: CAS-9999-0-s005.xlsx-Table_S5-Table_S5_Frequency_of_FFPE_mutations_in_cohort1

Paper: PMC13636022
